Paper: PMC2950262
Gene lists read by software from the paper's tables and supplementary files (Rummagene). Names were converted to human gene symbols, whatever the organism studied; row order is not kept.

Column: v1.xml-Table_2-Gene_Symbol
Genes (8): ACTB, B2M, GAPDH, GUSB, PPIA, SDHA, TBP, UBC

Column: v1.xml-Table_3-GENE; v1.xml-Table_4-Unnamed_0
Genes (9): ACTB, B2M, GAPDH, GUSB, HMBS, PPIA, SDHA, TBP, UBC
